Paper: PMC12606991
Gene lists read by software from the paper's tables and supplementary files (Rummagene). Names were converted to human gene symbols, whatever the organism studied; row order is not kept.

Column: mmc3.xlsx-Table_S2-Unnamed_1; mmc3.xlsx-Table_S3-Table_S3_Differentially_expressed_SLC_genes_DESGs_shared_in_different_cancer_types
Genes (362): NHERF1, NHERF2, SLC10A1, SLC10A2, SLC10A3, SLC10A4, SLC10A6, SLC10A7, SLC11A1, SLC11A2, SLC12A1, SLC12A2, SLC12A3, SLC12A4, SLC12A5, SLC12A6, SLC12A7, SLC12A8, SLC12A9, SLC13A1, SLC13A2, SLC13A3, SLC13A4, SLC13A5, SLC14A1, SLC15A1, SLC15A2, SLC15A3, SLC15A4, SLC16A1, SLC16A10, SLC16A11, SLC16A12, SLC16A13, SLC16A14, SLC16A2, SLC16A3, SLC16A4, SLC16A5, SLC16A6, SLC16A7, SLC16A8, SLC16A9, SLC17A1, SLC17A2, SLC17A3, SLC17A4, SLC17A5, SLC17A6, SLC17A7, SLC17A9, SLC18A2, SLC18B1, SLC19A1, SLC19A2, SLC19A3, SLC1A1, SLC1A2, SLC1A3, SLC1A4, SLC1A5, SLC1A6, SLC1A7, SLC20A1, SLC20A2, SLC22A1, SLC22A11, SLC22A12, SLC22A13, SLC22A14, SLC22A15, SLC22A16, SLC22A17, SLC22A2, SLC22A23, SLC22A3, SLC22A31, SLC22A4, SLC22A5, SLC22A6, SLC22A7, SLC22A8, SLC23A1, SLC23A2, SLC23A3, SLC24A1, SLC24A2, SLC24A3, SLC24A4, SLC24A5, SLC25A1, SLC25A10, SLC25A11, SLC25A12, SLC25A13, SLC25A14, SLC25A15, SLC25A16, SLC25A17, SLC25A18, SLC25A19, SLC25A2, SLC25A20, SLC25A21, SLC25A22, SLC25A23, SLC25A24, SLC25A25, SLC25A26, SLC25A27, SLC25A28, SLC25A29, SLC25A3, SLC25A30, SLC25A31, SLC25A32, SLC25A33, SLC25A34, SLC25A35, SLC25A36, SLC25A37, SLC25A38, SLC25A39, SLC25A4, SLC25A40, SLC25A41, SLC25A42, SLC25A43, SLC25A44, SLC25A45, SLC25A46, SLC25A47, SLC25A48, SLC25A5, SLC25A51, SLC25A52, SLC25A53, SLC25A6, SLC26A1, SLC26A11, SLC26A2, SLC26A4, SLC26A6, SLC26A7, SLC26A8, SLC26A9, SLC27A1, SLC27A2, SLC27A3, SLC27A4, SLC27A5, SLC27A6, SLC28A1, SLC28A3, SLC29A1, SLC29A2, SLC29A3, SLC29A4, SLC2A1, SLC2A10, SLC2A11, SLC2A12, SLC2A13, SLC2A14, SLC2A2, SLC2A3, SLC2A4, SLC2A4RG, SLC2A5, SLC2A6, SLC2A8, SLC2A9, SLC30A1, SLC30A10, SLC30A2, SLC30A3, SLC30A4, SLC30A5, SLC30A6, SLC30A7, SLC30A8, SLC30A9, SLC31A1, SLC31A2, SLC32A1, SLC33A1, SLC34A1, SLC34A2, SLC34A3, SLC35A1, SLC35A2, SLC35A3, SLC35A4, SLC35A5, SLC35B1, SLC35B2, SLC35B3, SLC35B4, SLC35C1, SLC35D1, SLC35D2, SLC35D3, SLC35E1, SLC35E2B, SLC35E3, SLC35E4, SLC35F1, SLC35F2, SLC35F3, SLC35F4, SLC35F5, SLC35F6, SLC35G1, SLC35G2, SLC35G3, SLC35G5, SLC35G6, SLC35H1, SLC36A1, SLC36A2, SLC36A3, SLC36A4, SLC37A1, SLC37A2, SLC37A3, SLC37A4, SLC38A1, SLC38A10, SLC38A11, SLC38A2, SLC38A3, SLC38A4, SLC38A5, SLC38A6, SLC38A7, SLC38A8, SLC38A9, SLC39A1, SLC39A10, SLC39A11, SLC39A12, SLC39A13, SLC39A14, SLC39A2, SLC39A3, SLC39A4, SLC39A5, SLC39A6, SLC39A7, SLC39A8, SLC39A9, SLC3A1, SLC3A2, SLC40A1, SLC41A1, SLC41A2, SLC41A3, SLC43A1, SLC43A2, SLC43A3, SLC44A1, SLC44A2, SLC44A3, SLC44A4, SLC44A5, SLC45A1, SLC45A2, SLC45A3, SLC45A4, SLC46A1, SLC46A2, SLC46A3, SLC47A1, SLC47A2, SLC48A1, SLC4A1, SLC4A10, SLC4A11, SLC4A1AP, SLC4A2, SLC4A3, SLC4A4, SLC4A5, SLC4A7, SLC4A8, SLC4A9, SLC50A1, SLC51A, SLC51B, SLC52A1, SLC52A2, SLC52A3, SLC5A1, SLC5A10, SLC5A11, SLC5A12, SLC5A2, SLC5A3, SLC5A4, SLC5A5, SLC5A6, SLC5A8, SLC5A9, SLC67A1, SLC6A1, SLC6A11, SLC6A12, SLC6A13, SLC6A14, SLC6A15, SLC6A16, SLC6A17, SLC6A19, SLC6A2, SLC6A20, SLC6A3, SLC6A4, SLC6A5, SLC6A6, SLC6A7, SLC6A8, SLC6A9, SLC7A1, SLC7A10, SLC7A11, SLC7A14, SLC7A2, SLC7A3, SLC7A4, SLC7A5, SLC7A6, SLC7A6OS, SLC7A7, SLC7A8, SLC7A9, SLC8A1, SLC8A2, SLC8A3, SLC8B1, SLC9A1, SLC9A2, SLC9A3, SLC9A4, SLC9A5, SLC9A6, SLC9A7, SLC9A8, SLC9A9, SLC9B1, SLC9B2, SLC9C1, SLC9C2, SLCO1A2, SLCO1B3, SLCO1C1, SLCO2A1, SLCO2B1, SLCO3A1, SLCO4A1, SLCO4C1, SLCO5A1, SLCO6A1

Column: mmc3.xlsx-Table_S4-Table_S4_Survival_related_SLC_genes_SRSGs_in_all_TCGA_cancer_types
Genes (226): NHERF1, SLC10A1, SLC10A7, SLC11A1, SLC11A2, SLC12A2, SLC12A4, SLC12A6, SLC12A7, SLC12A9, SLC13A4, SLC13A5, SLC14A1, SLC14A2, SLC15A1, SLC15A4, SLC16A1, SLC16A11, SLC16A12, SLC16A13, SLC16A14, SLC16A3, SLC16A4, SLC16A5, SLC16A6, SLC16A8, SLC17A3, SLC17A5, SLC17A7, SLC17A9, SLC19A1, SLC19A2, SLC1A3, SLC1A4, SLC1A5, SLC1A7, SLC20A1, SLC22A1, SLC22A10, SLC22A11, SLC22A13, SLC22A14, SLC22A15, SLC22A16, SLC22A2, SLC22A23, SLC22A3, SLC23A2, SLC23A3, SLC24A1, SLC24A3, SLC24A4, SLC24A5, SLC25A1, SLC25A10, SLC25A11, SLC25A13, SLC25A14, SLC25A15, SLC25A16, SLC25A17, SLC25A19, SLC25A2, SLC25A20, SLC25A22, SLC25A23, SLC25A24, SLC25A25, SLC25A26, SLC25A27, SLC25A28, SLC25A29, SLC25A3, SLC25A30, SLC25A32, SLC25A33, SLC25A34, SLC25A35, SLC25A36, SLC25A37, SLC25A39, SLC25A4, SLC25A40, SLC25A43, SLC25A44, SLC25A45, SLC25A46, SLC25A5, SLC26A1, SLC26A11, SLC26A2, SLC26A4, SLC26A6, SLC26A8, SLC27A2, SLC27A3, SLC27A4, SLC27A5, SLC28A1, SLC28A2, SLC28A3, SLC29A2, SLC29A3, SLC2A1, SLC2A11, SLC2A13, SLC2A3, SLC2A4RG, SLC2A5, SLC2A6, SLC2A8, SLC2A9, SLC30A1, SLC30A10, SLC30A3, SLC30A5, SLC30A6, SLC30A7, SLC30A8, SLC30A9, SLC31A2, SLC34A1, SLC34A2, SLC34A3, SLC35A1, SLC35A2, SLC35A4, SLC35A5, SLC35B1, SLC35B2, SLC35B4, SLC35D2, SLC35E1, SLC35E2B, SLC35E3, SLC35E4, SLC35F2, SLC35F5, SLC35H1, SLC36A1, SLC36A4, SLC37A1, SLC37A2, SLC37A4, SLC38A1, SLC38A10, SLC38A11, SLC38A2, SLC38A3, SLC38A4, SLC38A6, SLC38A7, SLC38A9, SLC39A1, SLC39A10, SLC39A11, SLC39A14, SLC39A2, SLC39A3, SLC39A4, SLC39A5, SLC39A7, SLC3A1, SLC3A2, SLC40A1, SLC41A1, SLC41A2, SLC41A3, SLC43A3, SLC44A1, SLC44A2, SLC44A4, SLC45A1, SLC46A1, SLC46A2, SLC46A3, SLC47A1, SLC47A2, SLC48A1, SLC4A11, SLC4A1AP, SLC4A2, SLC4A4, SLC4A7, SLC4A8, SLC5A12, SLC5A2, SLC5A3, SLC5A4, SLC5A6, SLC5A9, SLC67A1, SLC6A1, SLC6A11, SLC6A12, SLC6A13, SLC6A16, SLC6A20, SLC6A3, SLC6A6, SLC6A7, SLC6A8, SLC6A9, SLC7A1, SLC7A10, SLC7A11, SLC7A2, SLC7A4, SLC7A5, SLC7A6, SLC7A6OS, SLC7A8, SLC7A9, SLC8A1, SLC9A1, SLC9A3, SLC9A5, SLC9A6, SLC9A8, SLC9A9, SLCO1C1, SLCO2A1, SLCO2B1, SLCO3A1, SLCO4A1, SLCO4C1

Column: mmc3.xlsx-Table_S5-Unnamed_2; mmc3.xlsx-Table_S6-Table_S6_PD-L1_related_SLC_genes_PRSGs_shared_by_different_TCGA_cancer_types
Genes (337): NHERF1, NHERF2, SLC10A1, SLC10A2, SLC10A3, SLC10A4, SLC10A5, SLC10A6, SLC10A7, SLC11A1, SLC11A2, SLC12A1, SLC12A2, SLC12A3, SLC12A4, SLC12A5, SLC12A6, SLC12A7, SLC12A8, SLC12A9, SLC13A1, SLC13A2, SLC13A3, SLC13A4, SLC13A5, SLC14A1, SLC14A2, SLC15A1, SLC15A2, SLC15A3, SLC15A4, SLC16A1, SLC16A10, SLC16A11, SLC16A12, SLC16A13, SLC16A14, SLC16A2, SLC16A3, SLC16A4, SLC16A5, SLC16A6, SLC16A7, SLC16A8, SLC17A1, SLC17A4, SLC17A5, SLC17A7, SLC17A8, SLC17A9, SLC18A1, SLC18A2, SLC18A3, SLC19A1, SLC19A2, SLC19A3, SLC1A1, SLC1A2, SLC1A3, SLC1A4, SLC1A5, SLC1A6, SLC1A7, SLC20A1, SLC20A2, SLC22A1, SLC22A11, SLC22A12, SLC22A13, SLC22A15, SLC22A16, SLC22A17, SLC22A2, SLC22A23, SLC22A24, SLC22A3, SLC22A4, SLC22A5, SLC22A6, SLC22A8, SLC22A9, SLC23A1, SLC23A2, SLC23A3, SLC24A1, SLC24A2, SLC24A3, SLC24A4, SLC24A5, SLC25A1, SLC25A10, SLC25A11, SLC25A12, SLC25A13, SLC25A14, SLC25A15, SLC25A16, SLC25A17, SLC25A19, SLC25A20, SLC25A21, SLC25A22, SLC25A23, SLC25A24, SLC25A25, SLC25A26, SLC25A27, SLC25A28, SLC25A29, SLC25A3, SLC25A30, SLC25A32, SLC25A33, SLC25A34, SLC25A35, SLC25A36, SLC25A37, SLC25A38, SLC25A39, SLC25A4, SLC25A40, SLC25A41, SLC25A42, SLC25A43, SLC25A44, SLC25A45, SLC25A46, SLC25A5, SLC25A6, SLC26A1, SLC26A11, SLC26A2, SLC26A3, SLC26A4, SLC26A5, SLC26A6, SLC26A7, SLC26A8, SLC26A9, SLC27A1, SLC27A2, SLC27A3, SLC27A4, SLC27A5, SLC27A6, SLC28A1, SLC28A2, SLC28A3, SLC29A1, SLC29A2, SLC29A3, SLC29A4, SLC2A1, SLC2A10, SLC2A11, SLC2A12, SLC2A13, SLC2A14, SLC2A3, SLC2A4, SLC2A4RG, SLC2A5, SLC2A6, SLC2A8, SLC2A9, SLC30A1, SLC30A10, SLC30A2, SLC30A3, SLC30A4, SLC30A5, SLC30A6, SLC30A7, SLC30A8, SLC30A9, SLC31A1, SLC31A2, SLC32A1, SLC33A1, SLC34A1, SLC34A2, SLC34A3, SLC35A1, SLC35A2, SLC35A3, SLC35A4, SLC35A5, SLC35B1, SLC35B2, SLC35B3, SLC35B4, SLC35D1, SLC35D2, SLC35D3, SLC35E1, SLC35E2B, SLC35E3, SLC35E4, SLC35F1, SLC35F2, SLC35F3, SLC35F4, SLC35F5, SLC35H1, SLC36A1, SLC36A2, SLC36A4, SLC37A1, SLC37A2, SLC37A3, SLC37A4, SLC38A1, SLC38A10, SLC38A2, SLC38A3, SLC38A4, SLC38A5, SLC38A6, SLC38A7, SLC38A9, SLC39A1, SLC39A10, SLC39A11, SLC39A12, SLC39A13, SLC39A14, SLC39A2, SLC39A3, SLC39A4, SLC39A5, SLC39A6, SLC39A7, SLC39A8, SLC39A9, SLC3A1, SLC3A2, SLC40A1, SLC41A1, SLC41A2, SLC41A3, SLC43A1, SLC43A2, SLC43A3, SLC44A1, SLC44A2, SLC44A3, SLC44A4, SLC44A5, SLC45A1, SLC45A2, SLC45A3, SLC45A4, SLC46A1, SLC46A2, SLC46A3, SLC47A1, SLC47A2, SLC48A1, SLC4A10, SLC4A11, SLC4A1AP, SLC4A2, SLC4A3, SLC4A4, SLC4A5, SLC4A7, SLC4A8, SLC4A9, SLC5A1, SLC5A10, SLC5A12, SLC5A2, SLC5A3, SLC5A4, SLC5A5, SLC5A6, SLC5A7, SLC5A8, SLC5A9, SLC67A1, SLC6A1, SLC6A11, SLC6A12, SLC6A13, SLC6A14, SLC6A15, SLC6A16, SLC6A17, SLC6A18, SLC6A19, SLC6A2, SLC6A20, SLC6A3, SLC6A4, SLC6A5, SLC6A6, SLC6A7, SLC6A8, SLC6A9, SLC7A1, SLC7A10, SLC7A11, SLC7A13, SLC7A14, SLC7A2, SLC7A3, SLC7A4, SLC7A5, SLC7A6, SLC7A6OS, SLC7A7, SLC7A8, SLC7A9, SLC8A1, SLC8A2, SLC8A3, SLC8B1, SLC9A1, SLC9A2, SLC9A3, SLC9A4, SLC9A5, SLC9A6, SLC9A7, SLC9A8, SLC9A9, SLC9C1, SLC9C2, SLCO1A2, SLCO1B3, SLCO1C1, SLCO2A1, SLCO2B1, SLCO3A1, SLCO4A1, SLCO4C1, SLCO5A1

Column: mmc3.xlsx-Table_S10-Table_S10_Survival_related_SLC_genes_SRSGs_in_PAAD
Genes (31): SLC11A1, SLC16A1, SLC16A3, SLC16A4, SLC16A5, SLC1A3, SLC1A5, SLC20A1, SLC22A3, SLC25A37, SLC28A3, SLC2A1, SLC2A5, SLC30A1, SLC30A6, SLC30A7, SLC34A2, SLC35A2, SLC35F2, SLC35F5, SLC38A1, SLC38A2, SLC39A1, SLC39A10, SLC3A1, SLC44A1, SLC44A2, SLC5A3, SLC6A20, SLC7A11, SLCO3A1

Column: mmc3.xlsx-Table_S11-Unnamed_1
Genes (154): NHERF1, NHERF2, SLC10A3, SLC11A1, SLC12A2, SLC12A5, SLC12A6, SLC12A7, SLC12A8, SLC12A9, SLC13A5, SLC15A3, SLC15A4, SLC16A1, SLC16A10, SLC16A12, SLC16A13, SLC16A2, SLC16A3, SLC16A4, SLC16A5, SLC17A4, SLC17A5, SLC17A9, SLC18B1, SLC19A3, SLC1A1, SLC1A2, SLC1A3, SLC1A5, SLC20A1, SLC22A3, SLC22A31, SLC22A4, SLC24A1, SLC24A3, SLC25A1, SLC25A11, SLC25A12, SLC25A13, SLC25A15, SLC25A17, SLC25A19, SLC25A23, SLC25A24, SLC25A26, SLC25A27, SLC25A32, SLC25A39, SLC25A40, SLC25A43, SLC25A44, SLC25A45, SLC25A46, SLC26A2, SLC26A9, SLC27A1, SLC27A3, SLC27A4, SLC29A3, SLC2A1, SLC2A14, SLC2A3, SLC2A4RG, SLC2A5, SLC2A6, SLC2A9, SLC30A1, SLC30A2, SLC30A5, SLC30A6, SLC30A7, SLC30A9, SLC31A1, SLC34A2, SLC35A1, SLC35A2, SLC35A3, SLC35A4, SLC35A5, SLC35B1, SLC35B2, SLC35B4, SLC35C1, SLC35D2, SLC35E4, SLC35F2, SLC35F5, SLC35F6, SLC35H1, SLC36A1, SLC37A1, SLC37A2, SLC38A1, SLC38A3, SLC38A5, SLC38A6, SLC38A7, SLC39A1, SLC39A10, SLC39A11, SLC39A13, SLC39A14, SLC39A3, SLC39A4, SLC39A5, SLC39A6, SLC39A7, SLC39A9, SLC3A2, SLC40A1, SLC41A2, SLC41A3, SLC43A1, SLC43A2, SLC43A3, SLC44A1, SLC44A2, SLC44A3, SLC44A4, SLC45A1, SLC45A3, SLC45A4, SLC46A3, SLC4A11, SLC4A1AP, SLC4A4, SLC4A7, SLC50A1, SLC52A2, SLC52A3, SLC5A1, SLC67A1, SLC6A14, SLC6A16, SLC6A20, SLC6A6, SLC6A8, SLC7A2, SLC7A4, SLC7A5, SLC7A7, SLC8A1, SLC9A1, SLC9A2, SLC9A3, SLC9A6, SLC9A7, SLC9A9, SLC9B2, SLCO2A1, SLCO2B1, SLCO3A1, SLCO4A1

Column: mmc3.xlsx-Table_S12-Unnamed_2
Genes (73): NHERF2, SLC12A6, SLC12A9, SLC15A3, SLC16A14, SLC16A2, SLC16A6, SLC16A7, SLC16A8, SLC18A2, SLC1A3, SLC24A1, SLC24A4, SLC25A1, SLC25A10, SLC25A23, SLC25A24, SLC25A29, SLC25A30, SLC25A32, SLC25A39, SLC25A40, SLC25A46, SLC25A6, SLC26A2, SLC26A4, SLC27A1, SLC27A3, SLC27A4, SLC27A5, SLC29A2, SLC2A14, SLC2A3, SLC2A4RG, SLC2A5, SLC2A8, SLC2A9, SLC30A1, SLC30A4, SLC30A6, SLC30A7, SLC31A2, SLC33A1, SLC35A5, SLC35B1, SLC35B4, SLC35E3, SLC35F5, SLC35H1, SLC36A1, SLC37A2, SLC38A10, SLC38A2, SLC38A7, SLC39A10, SLC39A3, SLC39A6, SLC39A8, SLC45A4, SLC47A1, SLC48A1, SLC4A2, SLC4A7, SLC5A3, SLC67A1, SLC6A15, SLC6A6, SLC7A4, SLC8A1, SLC9A6, SLC9A7, SLC9A9, SLCO2B1

Column: mmc3.xlsx-Table_S13-Table_S13_Differentially_expressed_SLC_genes_DESGs_between_tumor_and_normal_samples_in_scRNA-seq_PAAD_dataset
Genes (218): NHERF2, SLC10A3, SLC10A7, SLC11A1, SLC11A2, SLC12A2, SLC12A4, SLC12A5, SLC12A6, SLC12A7, SLC12A8, SLC12A9, SLC14A1, SLC15A2, SLC15A3, SLC15A4, SLC16A1, SLC16A10, SLC16A11, SLC16A12, SLC16A14, SLC16A2, SLC16A3, SLC16A4, SLC16A5, SLC16A6, SLC16A7, SLC16A9, SLC17A4, SLC17A5, SLC17A9, SLC18B1, SLC19A1, SLC19A2, SLC1A1, SLC1A2, SLC1A3, SLC1A4, SLC1A5, SLC20A1, SLC20A2, SLC22A17, SLC22A23, SLC22A3, SLC22A4, SLC23A1, SLC23A2, SLC23A3, SLC24A1, SLC24A2, SLC25A1, SLC25A11, SLC25A12, SLC25A13, SLC25A14, SLC25A16, SLC25A17, SLC25A18, SLC25A19, SLC25A20, SLC25A21, SLC25A22, SLC25A24, SLC25A25, SLC25A26, SLC25A28, SLC25A29, SLC25A3, SLC25A30, SLC25A32, SLC25A33, SLC25A35, SLC25A36, SLC25A37, SLC25A38, SLC25A39, SLC25A4, SLC25A40, SLC25A42, SLC25A43, SLC25A44, SLC25A46, SLC25A5, SLC25A53, SLC25A6, SLC26A11, SLC26A2, SLC26A4, SLC26A6, SLC27A1, SLC27A3, SLC27A4, SLC27A5, SLC28A3, SLC29A1, SLC29A3, SLC29A4, SLC2A1, SLC2A10, SLC2A13, SLC2A14, SLC2A3, SLC2A4RG, SLC2A5, SLC2A6, SLC2A8, SLC30A1, SLC30A2, SLC30A4, SLC30A5, SLC30A6, SLC30A7, SLC30A9, SLC31A1, SLC31A2, SLC33A1, SLC34A2, SLC35A1, SLC35A2, SLC35A3, SLC35A4, SLC35A5, SLC35B1, SLC35B2, SLC35B3, SLC35B4, SLC35C1, SLC35D1, SLC35D2, SLC35E1, SLC35E2B, SLC35E3, SLC35E4, SLC35F1, SLC35F2, SLC35F5, SLC35F6, SLC35G1, SLC35G2, SLC35H1, SLC36A1, SLC36A4, SLC37A1, SLC37A3, SLC37A4, SLC38A1, SLC38A10, SLC38A11, SLC38A2, SLC38A5, SLC38A6, SLC38A7, SLC38A9, SLC39A1, SLC39A10, SLC39A11, SLC39A13, SLC39A14, SLC39A3, SLC39A4, SLC39A5, SLC39A6, SLC39A7, SLC39A8, SLC39A9, SLC3A1, SLC3A2, SLC40A1, SLC41A1, SLC41A2, SLC41A3, SLC43A1, SLC43A2, SLC43A3, SLC44A1, SLC44A2, SLC44A3, SLC44A4, SLC44A5, SLC45A3, SLC45A4, SLC46A3, SLC47A1, SLC48A1, SLC4A1AP, SLC4A2, SLC4A4, SLC4A7, SLC50A1, SLC52A2, SLC52A3, SLC5A1, SLC5A6, SLC5A9, SLC67A1, SLC6A14, SLC6A20, SLC6A6, SLC6A8, SLC7A1, SLC7A11, SLC7A2, SLC7A5, SLC7A6, SLC7A6OS, SLC7A7, SLC7A8, SLC8A1, SLC8B1, SLC9A1, SLC9A6, SLC9A8, SLC9A9, SLC9B2, SLCO1C1, SLCO2A1, SLCO2B1, SLCO3A1

Column: mmc3.xlsx-Table_S14-Unnamed_1
Genes (99): SLC10A4, SLC12A6, SLC12A7, SLC13A3, SLC13A4, SLC14A1, SLC15A2, SLC16A1, SLC16A4, SLC16A5, SLC16A7, SLC17A7, SLC17A9, SLC18B1, SLC19A2, SLC1A3, SLC1A4, SLC1A5, SLC20A1, SLC22A16, SLC23A1, SLC23A2, SLC24A3, SLC24A4, SLC25A1, SLC25A10, SLC25A13, SLC25A17, SLC25A21, SLC25A23, SLC25A25, SLC25A28, SLC25A29, SLC25A33, SLC25A37, SLC25A39, SLC25A4, SLC25A41, SLC25A45, SLC25A5, SLC25A53, SLC26A2, SLC26A8, SLC27A1, SLC27A3, SLC27A5, SLC29A2, SLC2A1, SLC2A14, SLC2A5, SLC2A6, SLC2A9, SLC30A10, SLC30A3, SLC30A7, SLC31A1, SLC31A2, SLC35A1, SLC35A2, SLC35A5, SLC35F2, SLC35G1, SLC36A4, SLC37A1, SLC37A3, SLC38A10, SLC38A5, SLC38A7, SLC38A9, SLC39A11, SLC39A14, SLC39A4, SLC39A7, SLC39A8, SLC3A1, SLC3A2, SLC41A1, SLC44A1, SLC44A4, SLC44A5, SLC45A3, SLC46A1, SLC46A3, SLC4A2, SLC4A5, SLC4A8, SLC50A1, SLC51A, SLC5A10, SLC6A6, SLC6A8, SLC7A11, SLC7A8, SLC9A2, SLC9A7, SLC9A8, SLCO1A2, SLCO2B1, SLCO3A1

Column: mmc3.xlsx-Table_S15-Table_S15_Differentially_expressed_SLC_genes_DESGs_between_tumor_and_normal_samples_in_scRNA-seq_AML_dataset
Genes (1294): AAK1, ABCA1, ABHD5, ACADVL, ACAP2, ACTB, ACTG1, ACTR2, ACTR3, ACY3, ADA2, ADAM19, ADAM8, ADAMTS2, ADGRA2, ADGRE5, ADGRG1, ADGRG6, AFF1, AFF3, AGPAT2, AHNAK, AHR, AHSP, AIF1, AIF1L, AK2, AK5, AKAP13, AKAP9, ALDH1A1, ALDH2, ALDOA, ALOX5AP, ANGPT1, ANKRD28, ANKRD42, ANLN, ANP32B, ANXA1, ANXA2, ANXA5, AOAH, AP1S2, AP5B1, APLP2, APOC2, APOL4, APOOL, APP, AQP9, ARAP2, AREG, ARF1, ARHGAP25, ARHGAP5, ARL4A, ARL5A, ARL5B, ARL6IP5, ARMH1, ARPC1B, ARPC2, ARPC3, ARPC5, ARSA, ASAP1, ASGR1, ASGR2, ASPH, ASPM, ATG3, ATP5F1A, ATP5F1B, ATP5F1D, ATP5MC2, ATP5MC3, ATP5MG, ATP5MGL, ATP5MJ, ATP6V0E1, ATP6V1A, ATP6V1D, ATP8B4, ATRX, AURKB, AVP, AZU1, B2M, B4GALT1, BANF1, BASP1, BAZ1A, BCAP31, BCAS2, BCAS4, BCAT1, BCL11A, BCL2A1, BCL6, BCLAF1, BEND7, BEX2, BGLAP, BIRC5, BLM, BMI1, BOD1L1, BPTF, BRCA2, BRI3BP, BTG1, BTG3, BUB1B, BUD31, BZW1, C12orf75, C1QA, C1QBP, C1QTNF4, C1orf162, C1orf21, C5AR1, CA1, CA2, CACNA2D4, CALHM6, CALM1, CALM2, CALN1, CALR, CAP1, CAPZA1, CAPZA2, CARD16, CARD19, CASP1, CASP5, CAT, CAV1, CAVIN1, CBX3, CC2D2B, CCDC144A, CCDC175, CCDC50, CCDC69, CCDC88A, CCL23, CCL5, CCNA2, CCNB1, CCNB2, CCND1, CCND3, CCNI, CCNL1, CCPG1, CCR2, CCR6, CCS, CCT4, CCT6A, CCT7, CD14, CD163, CD1C, CD1E, CD200, CD300A, CD300E, CD34, CD36, CD37, CD48, CD52, CD55, CD59, CD63, CD68, CD69, CD70, CD74, CD82, CD83, CD84, CD93, CD96, CD99, CDC20, CDC40, CDC42BPA, CDC42EP3, CDC50A, CDC5L, CDCA5, CDCA7, CDCA8, CDH2, CDK1, CDK6, CDKN1A, CDKN1C, CDKN2A, CDKN2C, CDKN3, CEACAM21, CEBPB, CEBPD, CEBPZ, CEMIP2, CENPE, CENPF, CENPH, CENPN, CENPW, CEP15, CEP350, CEP55, CEP85L, CERK, CERT1, CES1, CFD, CFI, CFL1, CFP, CHD1, CHD7, CHEK1, CHP1, CHRM3, CIRBP, CITED2, CKAP4, CKLF, CKS1B, CLDN10, CLEC11A, CLEC12A, CLEC2D, CLEC4A, CLEC7A, CLIC1, CLIC4, CLIP1, CLIP4, CLSPN, CLTC, CLU, CMTM6, CNN2, CNN3, CNPY3, CNST, COL24A1, COL7A1, COMMD9, COMT, COPB2, COPS2, COQ10B, CORO1A, COTL1, COX5B, COX6C, CPA3, CPD, CPED1, CPM, CPNE1, CPT1A, CPVL, CR1, CREB5, CRIP1, CRNKL1, CSNK2B, CSRNP1, CST3, CST7, CSTA, CT45A1, CTR9, CTSA, CTSB, CTSC, CTSD, CTSG, CTSH, CTSL, CTSS, CTSW, CUTA, CX3CR1, CXCL14, CXCL8, CXCR4, CXXC5, CYBA, CYBB, CYCS, CYP1B1, CYTL1, CYYR1, DAB2, DBI, DCANP1, DCP2, DDIT3, DDIT4, DDX21, DDX3Y, DDX46, DDX60L, DEFB1, DEK, DEPDC1, DEPTOR, DHFR, DIAPH3, DICER1, DLGAP5, DMXL2, DNAJC10, DNAJC12, DNAJC15, DNAJC4, DNAJC7, DNAJC8, DNMT3A, DPPA4, DPYSL2, DRC11, DSE, DST, DUSP1, DUSP6, DYNLL1, DYNLT1, DYNLT5, DYSF, EAF2, EBPL, ECH1, EDARADD, EEA1, EEF1A1, EEF1B2, EEF1E1, EEF1G, EGFL7, EIF1, EIF2S3, EIF3A, EIF3F, EIF3I, EIF3K, EIF3L, EIF4A1, EIF4A2, EIF4G2, ELANE, ELF1, EMB, ENAH, ENO1, ENOX1, ENY2, EPB41L3, EPGN, ERCC1, EREG, ERGIC3, ERH, ERLIN1, ERP29, ESCO2, ETF1, ETS2, ETV3, EXOSC5, EZR, F11R, F5, FADS2, FAM107B, FAM111B, FAM120A, FAM217B, FAR1, FAU, FCAR, FCER1A, FCER2, FCGR3A, FCN1, FES, FEZ1, FGD5, FGD6, FGL2, FIGN, FKBP4, FKBP5, FKBP9, FLNA, FLT3, FMN1, FNDC3B, FOSB, FOXN3, FPR1, FPR2, FRMD3, FTH1, FTL, FUT4, FXYD5, FYB1, FYN, G0S2, GABARAP, GADD45B, GADD45GIP1, GAPDH, GAPT, GATD3, GATM, GBP1, GCA, GCNT2, GDF9, GGA1, GGTA1, GIMAP1, GIMAP4, GIMAP7, GLIPR1, GLIPR2, GLT1D1, GLTP, GLUL, GMFG, GMNN, GNG2, GNPTAB, GOLGA8M, GPAT3, GPM6A, GPR183, GPR65, GPR85, GPRIN3, GPX1, GRB2, GRIN3B, GRN, GSDMD, GSN, GSTM5, GSTO2, GSTP1, GTSF1, GUCY1A1, GYPA, GYPC, H1-0, H1-10, H1-2, H1-3, H1-4, H2AC14, H2AZ1, H2BC14, H2BC21, H2BC9, H3-3A, H3-3B, H3-5, H3C8, H4C3, H4C6, HBA1, HBA2, HBB, HBD, HBEGF, HBG1, HBG2, HBM, HCST, HDGFL3, HECA, HELLS, HEXIM1, HIF1A, HINT1, HINT2, HIP1, HIPK2, HJURP, HLA-A, HLA-B, HLA-C, HLA-DMB, HLA-DOA, HLA-DPA1, HLA-DPB1, HLA-DQA2, HLA-DRA, HLA-DRB1, HLA-DRB5, HLA-E, HLF, HM13, HMGA1, HMGA2, HMGB1, HMGB2, HMGN2, HMGN5, HMMR, HNRNPA1, HNRNPA2B1, HNRNPF, HNRNPM, HOMER3, HOXA10, HOXA3, HOXA5, HOXA6, HOXA9, HOXB2, HOXB3, HOXB4, HOXB6, HSD17B11, HSH2D, HSP90B1, HSPA1B, HSPA4, HSPA5, HSPA8, IDH1, IDH2, IER2, IFI16, IFITM2, IFNAR1, IGF2BP2, IGFBP7, IGLL5, IGSF6, IL10RA, IL18, IL18R1, IL1B, IL1RAP, IL1RN, IL2RA, IL3RA, IL6R, IL7R, IMPDH2, INSIG1, IQGAP1, IQGAP2, IRAK3, IRF2BP2, IRF8, IRS2, ITGA1, ITGA6, ITGB1, ITGB2, ITGB3BP, ITGB7, ITM2B, ITM2C, JAG1, JAK2, JAML, JCHAIN, JMJD1C, JUN, JUNB, KBTBD11, KCNJ3, KCTD12, KCTD15, KDELR1, KDM5B, KDM7A, KHSRP, KIF11, KIF14, KIF15, KIF4A, KIT, KLF4, KLF6, KLF9, KMT2A, KNL1, KPNA2, KTN1, KYNU, LACTB, LAIR1, LAMP2, LAMTOR1, LAPTM5, LAT2, LBR, LCP1, LDLR, LDLRAD3, LGALS1, LGALS3, LGALS3BP, LGALS9, LILRA1, LILRA5, LILRA6, LILRB1, LILRB2, LILRB3, LIN7A, LLPH, LMNA, LMNB1, LMTK2, LOC102724428, LPAR6, LPCAT2, LPL, LRPAP1, LRRC58, LRRK2, LSM2, LSM5, LSP1, LST1, LTA4H, LTAP1, LTC4S, LY86, LY96, LYN, LYST, LYZ, MACROH2A1, MAFB, MAFF, MAN1A1, MAN2B1, MAP3K1, MAP3K13, MAP3K7CL, MAP3K8, MAP7D2, MARCKS, MATR3, MBD2, MBOAT2, MCEMP1, MCL1, MCM4, MCTP1, MCUB, MDK, MDM2, MED28, MEF2A, MEF2C, MEGF9, MEI4, MEIS1, METAP2, MFNG, MFSD1, MGLL, MGST1, MICALL2, MIDN, MIS18BP1, MKI67, MLEC, MNDA, MNX1, MOSPD2, MPEG1, MPG, MPO, MRC1, MRFAP1, MRPL33, MRPS18C, MS4A10, MS4A3, MS4A4A, MS4A7, MSI2, MSN, MSRB1, MSRB3, MT-ATP8, MT-ND3, MT-ND4, MT-ND4L, MT-ND6, MT1E, MT1G, MTCH1, MTMR11, MYADM, MYB, MYC, MYD88, MYEF2, MYH10, MYL12A, MYL12B, MYL6, NAA38, NAALADL1, NACA2, NAMPT, NAP1L1, NBDY, NBPF14, NBPF19, NBPF26, NCAM1, NCAPH, NCBP2, NCF4, NCOA4, NDC80, NDUFA11, NDUFA13, NDUFA5, NDUFA7, NDUFB3, NDUFB9, NFE2, NFIA, NFIL3, NFIX, NFKBIA, NFKBIZ, NHERF1, NIBAN1, NIPBL, NKX2-1, NME3, NME4, NOL7, NOP58, NOSTRIN, NPC2, NPM1, NPTX2, NR4A1, NR4A3, NRG1, NRIP1, NUCLEOLIN, NUDT16, NUF2, NUSAP1, OAZ1, ODAD2, OGFRL1, ORC6, OSBPL8, OSER1, OSTC, OTULINL, P2RX1, P4HB, PABPC3, PADI2, PADI4, PAG1, PAK1, PAK2, PALLD, PARG, PARK7, PARP14, PARP8, PBX1, PBX3, PCBP1, PCDH9, PCLAF, PCNP, PCNX1, PCOLCE2, PDCD6IP, PDE4B, PDGFA, PDGFRA, PDLIM1, PEBP1, PELI1, PET100, PFDN2, PFKP, PFN1, PGAM1, PGM5, PHACTR1, PHLDB2, PHTF2, PIF1, PIM1, PIWIL4, PKIA, PKIB, PKM, PLA2G7, PLAAT4, PLAC8, PLBD1, PLD3, PLD4, PLEK, PLEKHO1, PLIN2, PLK1, PLXDC2, PLXNC1, PMAIP1, PNPLA8, POLR1D, POU2F2, POU4F1, PPARGC1A, PPDPF, PPFIBP1, PPIA, PPP1CB, PPP1R15A, PPP1R17, PPP1R2, PPP1R2B, PPP1R7, PRAME, PRC1, PRDM5, PRELID1, PREX2, PRICKLE1, PRIM1, PRKACB, PRKAR1A, PRKAR2B, PRKD3, PRKG2, PRLR, PROK2, PRP4K, PRR13, PRSS57, PRTFDC1, PRXL2C, PSMA2, PSMA7, PSMB10, PSMC3, PSMD2, PSME1, PSME2, PTBP1, PTBP3, PTGER3, PTGER4, PTGFR, PTMA, PTP4A2, PTPN6, PTPRC, PTPRCAP, PTPRN2, PTTG1, PTTG1IP, PXDN, PYCARD, QPCT, QSOX1, RAB10, RAB31, RAB34, RAB37, RAB7A, RAB8B, RAC2, RACK1, RAD21, RAD23B, RAD51AP1, RAN, RANBP1, RAP1B, RAPGEF1, RAPGEF6, RASSF5, RBFOX2, RBM25, RBM3, RBM39, RBP7, RBPJ, RBX1, RETN, RFC1, RFX8, RGCC, RGS1, RGS18, RGS19, RGS2, RHOA, RHOU, RIPK2, RIPOR2, RNASE2, RNASE3, RNASE6, RNASEH2B, RNASEH2C, RNASEK, RNASET2, RNF144B, RNF149, RNF167, RNMT, RPA3, RPL10, RPL10A, RPL11, RPL12, RPL13, RPL13A, RPL15, RPL17, RPL18, RPL18A, RPL19, RPL21, RPL22, RPL22L1, RPL23, RPL23A, RPL26, RPL27, RPL27A, RPL28, RPL29, RPL3, RPL30, RPL31, RPL32, RPL34, RPL35, RPL35A, RPL36, RPL36A, RPL37, RPL37A, RPL38, RPL39, RPL39L, RPL4, RPL41, RPL5, RPL6, RPL7, RPL7A, RPL8, RPL9, RPLP0, RPLP1, RPLP2, RPN1, RPS10, RPS11, RPS12, RPS13, RPS14, RPS15, RPS15A, RPS16, RPS17, RPS18, RPS19, RPS2, RPS20, RPS21, RPS23, RPS24, RPS25, RPS27, RPS27A, RPS28, RPS29, RPS3, RPS3A, RPS4X, RPS4Y1, RPS5, RPS6, RPS7, RPS8, RPS9, RPSA, RPSA2, RRM1, RRM2, RSL24D1, RSRC2, RTN1, RUFY3, RUNX1, RUNX1T1, RXFP2, S100A10, S100A12, S100A4, S100A6, S100A8, S100A9, S100B, S100Z, SAMD9, SAMHD1, SAMSN1, SAP30, SAPCD2, SARAF, SAT1, SCAMP2, SCCPDH, SCIMP, SCLT1, SCN9A, SCPEP1, SCUBE1, SELENOF, SELENOH, SELENOP, SELL, SELPLG, SEMA3C, SEPHS2, SERBP1, SERF2, SERPINA1, SERPINB1, SERPINB10, SERPINB8, SERPINE2, SESN1, SESN3, SF3B1, SFMBT2, SGK1, SGO1, SGO2, SGTB, SH2B3, SH2D4A, SH3BGRL3, SH3BP4, SH3BP5, SHCBP1, SHTN1, SIGLEC14, SIPA1L1, SKAP1, SLA, SLC11A1, SLC15A4, SLC16A6, SLC16A7, SLC1A3, SLC24A4, SLC25A1, SLC25A25, SLC25A3, SLC25A5, SLC25A6, SLC2A3, SLC2A4, SLC38A1, SLC44A1, SLC71A2, SLC75A1, SLFN11, SLFN5, SLIRP, SLPI, SLTM, SMAD5, SMAP2, SMC3, SMCHD1, SMIM3, SMYD3, SNAPC3, SNRPD1, SNRPE, SNRPF, SNRPG, SNX10, SOCS2, SOCS3, SON, SORL1, SOX4, SPARC, SPATA13, SPDL1, SPINK2, SPINT2, SPN, SPNS3, SPOP, SPTSSA, SPTY2D1, SRGAP1, SRGN, SRP14, SRP9, SRRM1, SRSF1, SRSF3, SRSF5, SRSF6, SRSF7, ST3GAL5, ST8SIA4, ST8SIA6, STAB1, STEAP4, STING1, STK17B, STK38, STMN1, STN1, STON2, STT3B, STX16, SULF2, SUPT16H, SVIL, SYAP1, SYF2, SYNE1, SYT1, TAB2, TAGLN2, TALDO1, TAMALIN, TARP, TAX1BP1, TBC1D4, TCAF2, TCEAL9, TCERG1, TCF7L2, TCN2, TENT4A, TENT5A, TES, TET2, TEX2, TEX30, TGFBI, THBD, THBS1, THSD7A, THYN1, TIAM1, TIMM10, TIMP1, TKT, TM7SF3, TM9SF2, TMA7, TMBIM6, TMEM167A, TMEM70, TMPO, TMSB10, TMSB4X, TMX1, TNFAIP2, TNFAIP3, TNFRSF1A, TNFRSF1B, TNFSF10, TNFSF13, TNFSF13B, TOB1, TOP1, TOP2A, TP53INP2, TPM1, TPM3, TPM4, TPP1, TPR, TPRKB, TPST1, TPT1, TPX2, TRH, TRIB1, TRMT5, TRMT6, TROAP, TRPS1, TSC22D3, TSGA10, TSPAN32, TSPO, TTK, TUBA1A, TXNDC17, TXNIP, TYROBP, UBA52, UBASH3B, UBB, UBC, UBE2C, UBE2J1, UBE3A, UBE4A, UQCR11, UQCRH, UQCRHL, UQCRQ, USP1, USP10, USP15, USP47, USP8, VAMP8, VAPA, VCAN, VDAC2, VDR, VEGFA, VIM, VLDLR, VMP1, VNN1, VNN2, VSIR, VWDE, WASF2, WDR26, WDR49, WSB1, XBP1, XIRP2, XRCC5, XRN2, YBX1, YOD1, YWHAB, YWHAZ, ZBTB16, ZBTB43, ZC2HC1A, ZC3H15, ZDHHC20, ZDHHC21, ZFAND5, ZFHX3, ZFP36, ZFP36L1, ZFR, ZFY, ZNF264, ZNF331, ZNF438, ZNF721, ZNF726

Column: mmc3.xlsx-Table_S16genes_JAK-STAT_pathway-Table_S16_genes_in_KEGG_JAK-STAT_signaling_pathway
Genes (155): AKT1, AKT2, AKT3, BCL2L1, CBL, CBLB, CBLC, CCND1, CCND2, CCND3, CISH, CLCF1, CNTF, CNTFR, CREBBP, CRLF2, CSF2, CSF2RA, CSF2RB, CSF3, CSF3R, CSH1, CTF1, EP300, EPO, EPOR, GH1, GH2, GHR, GRB2, IFNA1, IFNA10, IFNA13, IFNA14, IFNA16, IFNA17, IFNA2, IFNA21, IFNA4, IFNA5, IFNA6, IFNA7, IFNA8, IFNAR1, IFNAR2, IFNB1, IFNE, IFNG, IFNGR1, IFNGR2, IFNK, IFNL1, IFNL2, IFNL3, IFNLR1, IFNW1, IL10, IL10RA, IL10RB, IL11, IL11RA, IL12A, IL12B, IL12RB1, IL12RB2, IL13, IL13RA1, IL13RA2, IL15, IL15RA, IL19, IL2, IL20, IL20RA, IL20RB, IL21, IL21R, IL22, IL22RA1, IL22RA2, IL23A, IL23R, IL24, IL26, IL2RA, IL2RB, IL2RG, IL3, IL3RA, IL4, IL4R, IL5, IL5RA, IL6, IL6R, IL6ST, IL7, IL7R, IL9, IL9R, IRF9, JAK1, JAK2, JAK3, LEP, LEPR, LIF, LIFR, MPL, MYC, OSM, OSMR, PIAS1, PIAS2, PIAS3, PIAS4, PIK3CA, PIK3CB, PIK3CD, PIK3CG, PIK3R1, PIK3R2, PIK3R3, PIK3R5, PIM1, PRL, PRLR, PTPN11, PTPN6, SOCS1, SOCS2, SOCS3, SOCS4, SOCS5, SOCS7, SOS1, SOS2, SPRED1, SPRED2, SPRY1, SPRY2, SPRY3, SPRY4, STAM, STAM2, STAT1, STAT2, STAT3, STAT4, STAT5A, STAT5B, STAT6, TPO, TSLP, TYK2
